Source: Rummagene, which extracts columns of genes from supplementary tables. Genes are given as human symbols even where the study used another organism, and not in the table's order.

Genes (55): ABL1, NLRP6, RORA, AKR1C8, CORO7-PAM16, FIBCD1, F11R, C1QTNF3, BNC2, IQGAP2, MDM2, GLIS2, SOX4, SHANK3, ZMPSTE24, MAPK8IP2, LRMDA, LAMC3, POLB, TSEN2, PAM16, RLF, IFITM2, CDKN2A, GRIN2A, MTAP, NCAM1, TASP1, ARSA, ANKRD20A1, SRL, TMCO2, NBPF11, ABCC2, CORO7, SREK1, ALDH1A1, NBPF1, PGGHG, GRIP2, IRF4, PSMD13, ACR, RABL2B, NBPF12, MAPK4, TAF1B, ELOC, QRFP, FTO, PRKN, SLC6A6, TFAP4, DKK4, IFITM5
Column: pone.0060927.s006.xls-Genes-GENE
Caption: Forty-four chromosomal regions showed a statistically significant CN loss or gain, with q-value <0.1 (**Table S3**)  Chromosomal regions identified by GISTIC analysis of MIP data with significant CN gains or losses, with q<0.1. The chromosomal region, CN change, q value, and G-score (GISTIC) are shown for each region.(XLS)  Click here for additional data file

Paper: PMC3617176
